Source: Rummagene, which extracts columns of genes from supplementary tables. Genes are given as human symbols even where the study used another organism, and not in the table's order.

Genes (1454): DSG2, NOS3, SPINT2, F2R, GALNT10, CDH2, HMBS, HAGH, SKAP1, CETN2, PAK4, RASSF2, IRAK4, PLIN1, TGFA, TNFRSF1B, MRPL46, OGFR, FABP1, PNLIPRP2, MZT1, HNMT, PRKCQ, DLL1, CA2, CA11, S100A11, TIMP4, CTSH, BST1, IQGAP2, CHRDL2, PDGFC, CA13, GLRX, FAM3C, SUSD1, LRP11, BGN, DRG2, ELOA, CLPS, EFEMP1, CXCL3, DPEP2, PTPRM, DNAJB1, TNFRSF10A, JAM2, STK11, HDGF, PRKAR1A, GSTA3, LAT, PXN, SERPINB5, HTRA2, ILKAP, COMP, ITGAM, GRAP2, TPT1, IL20RA, RCOR1, CD160, NECTIN2, TPP1, PIGR, RNASE3, DNER, RETN, DGKZ, DCTN2, PTPN1, ACY1, CDC37, ADAM22, SMPD1, JUN, MCAM, CDHR5, GPA33, DKK3, LTBR, IL34, PLAUR, CDSN, SLC16A1, CD300LG, HSPB1, CD209, F7, ADH4, ARG1, RARRES2, GMPR, CRHBP, CD99L2, CA1, HPCAL1, TACC3, PLXDC1, VMO1, S100P, HPGDS, CLEC4D, NTRK2, ITGB2, SLC27A4, APLP1, LEPR, ADM, SMPDL3A, CLTA, CCL3, TDRKH, CBLIF, COPE, MAP2K6, SNCG, S100A12, CCL13, PPP1R9B, TIA1, DDC, FUCA1, AK1, NOTCH3, BTC, INPP1, NOMO1, DPT, CCDC80, PLA2G7, TCL1A, LILRB1, KLK6, ABL1, NFATC1, ITGA11, TFPI2, SCP2, ATP5PO, CPM, PBLD, SLC39A5, CRTAC1, TFF1, ENO1, CD1C, TANK, EFNA4, NAMPT, BAX, LACTB2, NPY, CD74, IL17C, MEGF9, SORT1, PRSS8, IL1R2, TMPRSS5, SUMF2, DCBLD2, MDGA1, C2, ANXA10, CCL20, ANXA5, CDH15, RELT, SEMA7A, RBP5, JCHAIN, FOSB, PTN, CRIM1, PMVK, HGS, FCGR2B, OPTC, VTA1, RBP2, GNE, CASP10, CD300C, LBR, CST3, FCRL2, IGF2R, TGM2, GP6, KYNU, IL10RA, FLT4, GRK5, GGT1, FST, CXCL11, PODXL2, MIF, CD276, NBN, GCNT1, ACP5, AGR3, SNAP29, GFRA1, LILRB2, PCDH17, PGLYRP1, GHRHR, CRNN, KCNIP4, CXCL14, STX4, MGLL, MAPK9, ERBB4, SPARCL1, MOG, BID, WIF1, ANG, CLEC10A, TBL1X, LEFTY2, CGA, DIABLO, TINAGL1, THPO, PSPN, MERTK, AMBN, FSTL3, SIRPB1, USO1, NECTIN4, PSRC1, CD55, GPKOW, VWC2, RAB6B, AZU1, RET, NEFL, PAG1, BMP6, PQBP1, IGFBP4, LEP, CCL7, TNFRSF12A, TBC1D17, CD177, TIE1, CCN3, DAPP1, ALCAM, CDHR2, FUT8, CANT1, LAT2, STK4, CALB2, ITIH3, SOD2, CTSD, DPY30, EDAR, AARSD1, SUGT1, TRIAP1, IL18BP, LAP3, NFATC3, CD33, VWF, LTO1, ACP6, VCAN, THBD, DCTN6, EGF, CEP43, MSLN, AKR1B1, IL36R, IPCEF1, KIR2DL3, CNTN1, CCL27, EIF5A, FURIN, YTHDF3, CTSC, KIRREL2, GDF15, CD38, CLPP, SLC39A14, VSTM2L, CD302, ATP6AP2, NT5C3A, NTRK3, TXNRD1, SLAMF8, REN, ATOX1, HYAL1, CCL26, CA14, CCL5, WASF3, GLO1, KIT, CD34, TGFBR3, IL10RB, PLAU, SMOC1, PSME2, DSC2, IFNL1, STX16, COMT, TBCC, CCL23, RHOC, SIRPA, ART3, CA3, STC2, PTK7, TNFSF12, PHOSPHO1, RTN4R, HEBP1, SCRN1, CD8A, PI3, WFIKKN1, TACSTD2, VSIG4, SPINK5, IL18, TCN2, NTF4, RGMA, DPP7, FADD, NFKBIE, NRCAM, SPRY2, MANF, FMNL1, MAVS, SCGB1A1, SH2B3, TREML2, SLIT2, BPIFB1, FOLR2, IFNG, FLT3LG, KLK10, SPP1, HEXIM1, BANK1, PRDX6, ADAM23, GRN, FCRLB, IGFBPL1, PDLIM7, SFTPA1, CC2D1A, WARS1, HLA-DRA, RWDD1, IL2, IL13, HSPG2, SNAP23, C2CD2L, MEPE, TREM2, IL22RA1, SCG2, CXCL16, KRT18, FCGR2A, TBC1D23, STC1, FGF19, CXCL6, TYMP, AIF1, TNFRSF10C, APEX1, DSG4, IKZF2, ANGPTL2, IGFBP1, CD70, SRP14, NBL1, RAB37, PLPBP, STIP1, SESTD1, LILRB5, CTRC, AKT1S1, PROC, TJAP1, MYOC, LSM1, SIGLEC5, RNF41, COL6A3, MMP1, ALDH3A1, CPE, BMP4, SULT1A1, DPEP1, TNC, GCG, FCAR, KLK8, IL33, TNF, PRTN3, CLEC1B, ARHGAP25, AGRN, TGFBI, HMOX1, TIGAR, SEPTIN9, NADK, LAIR2, TFRC, ICAM5, PRSS2, GFAP, SCARB1, ARID4B, GLB1, TEK, BCAN, FABP4, CX3CL1, CLEC4A, DKK1, KIFBP, PEAR1, TNFRSF9, IL32, ITGB7, GRPEL1, FGFR2, IL17RA, SERPINA9, DBNL, CES3, ATF2, UBAC1, CASP3, TNFRSF14, TSHB, EGFL7, CCL4, NCR1, CDH17, IL11, TNFRSF11B, VASH1, LYAR, ENTPD5, METAP1, MMP8, SCARA5, METAP1D, PLA2G2A, AMIGO2, TPSAB1, ICAM1, SELP, PAEP, AGRP, ITGB5, FLT1, LYPD3, GGA1, FES, FKBP5, OBP2B, ADA, MB, NMNAT1, OSCAR, FABP5, DLK1, CD84, MIA, CNTN5, IGFBP3, NUDT2, NOTCH1, NRP2, PPP1R12A, TNFSF13, MMP12, ACVRL1, UXS1, HSPB6, CD58, IKBKG, FBP1, SEMA4D, EPHB4, FGR, FAS, DPP6, RAD23B, APOM, IL3RA, DUOX2, MSRA, TIMP3, NUDC, CXADR, IL18R1, NID1, NINJ1, IL1RAP, C1QA, PRDX3, OMG, MATN3, LILRA5, GP1BA, FRZB, TRIM21, DKKL1, CLC, LRIG1, TFF3, FYB1, MSTN, CPVL, VPS37A, LPO, VPS53, PRTFDC1, PSG1, HS6ST1, LGALS4, CD46, CD48, IL20, REG3A, VEGFA, AMFR, PDCD6, THOP1, ADAMTS16, RSPO3, REG1A, CCL21, CXCL17, CXCL8, PRSS27, ADGRG1, ERBB3, GFOD2, VEGFC, CSF1, SORCS2, FKBP4, ULBP2, CNST, SSB, SPON1, ERP44, PROK1, FABP9, SCGN, LRPAP1, ITGAV, ADAMTS15, ACTN4, GYS1, CCL24, BLMH, ANGPTL4, KLB, CD2AP, CTSS, CGREF1, MMP13, IL13RA1, BCL2L11, ADGRE5, KLRD1, ITGB6, KLK12, PFKFB2, NPPC, NOS1, LPCAT2, CDON, ANPEP, CRISP2, EZR, IL16, CCL15, LIFR, ACE2, B4GALT1, IGSF3, CD22, CXCL1, EDA2R, CEP20, RSPO1, BAIAP2, FCRL3, PILRA, COL1A1, CLSPN, TNFRSF8, HLA-E, KITLG, SEZ6L2, RARRES1, TNFSF14, COLEC12, CEP164, FOLR1, LILRA2, LGMN, IL7, NCS1, MFAP5, FKBP1B, MAEA, GBP4, PTEN, FKBP7, NGF, MMP10, TNFRSF11A, RNASET2, PVR, GZMH, AXIN1, INPPL1, IL15RA, NME3, KRT19, POLR2F, MPI, EIF4G1, FGF21, HSD11B1, HAO1, PDCD5, ICAM2, CD109, SPINK4, ADAM8, NELL1, CD40LG, KLK13, ITGA6, MAPT, AKR1C4, IL15, SERPINB8, ATXN10, MDK, KLK14, BTN2A1, PADI2, PDCD1LG2, SSC4D, PRTG, CHMP1A, RTBDN, CA9, XCL1, SCARF2, SMARCA2, TNR, HAVCR2, CDH6, IRAG2, DNAJB8, IL5, AMY2B, LGALS1, EPHA1, LRP1, GDNF, VCAM1, CXCL10, LAG3, APBB1IP, CD69, SCGB3A2, FGF23, SCLY, TXLNA, F11R, FOXO1, BSG, GGH, ADGRE2, DTX3, TARBP2, CD99, MYO9B, FGF2, ACTA2, TNFRSF10B, CLIP2, SPON2, PRDX1, DAG1, TST, CALCA, ERBIN, LAIR1, OXT, GFRA2, SCARB2, F9, CD200R1, CDH3, QDPR, PRELP, EPHA10, CD93, ZBTB16, S100A16, C4BPB, LXN, DNAJA2, ST6GAL1, SIT1, CNPY4, P4HB, LTBP3, MAP4K5, DKK4, MANSC1, KLK4, IGFBP7, VNN2, TNFRSF19, CLMP, UMOD, OSMR, CEP85, CST7, HK2, VIM, FAP, SRPK2, KEL, PPY, AREG, CHL1, CCL28, LYN, KRT5, PECAM1, APRT, CST5, CTSL, TRIM5, IL17F, CCL8, ITGA5, STK24, CNDP1, CNTN4, ADA2, PON2, DSG3, FCRL1, PSMG3, FLRT2, ROBO1, CDKN2D, ENPP7, CERT1, NUB1, TXNDC15, RASA1, BLVRB, SUSD2, REG4, CREG1, CES1, CORO1A, SLAMF1, CD27, AFP, IVD, CD274, IGSF8, PARP1, CDNF, GPC1, IGFBP2, MILR1, EFNA1, CCN5, PRL, WFDC12, ENO2, KDR, AIFM1, NRP1, EGLN1, IDI2, B4GAT1, ARSA, TGFB1, PSIP1, LPL, TP53, KAZALD1, LYPD8, EBAG9, PLA2G10, GBP2, F3, SFRP1, SSC5D, VWA1, WFDC2, FMR1, PCSK9, HSPA1A, TPMT, CA5A, CHAC2, STAT5B, MAP3K5, CD40, CLEC4C, ATP5IF1, SIGLEC1, LRRC25, IL10, WASF1, PSMD9, VAMP5, CR2, GOPC, TGFBR2, ICA1, CDH5, DARS1, GAS6, TSLP, MESD, SIGLEC9, NAAA, CRH, GPR37, PCOLCE, PPP1R2, CXCL13, SCARF1, CLSTN2, LGALS9, OMD, HYOU1, NT5E, LSP1, CNPY2, COL4A1, ARSB, NPTX1, CALCOCO1, PM20D1, LBP, ANGPTL7, CD300E, LTA, IL12RB1, NCLN, FEN1, CD163, CA12, KYAT1, SIGLEC15, CA6, ICOSLG, MFAP3, NID2, LCN2, SRC, BAG3, MITD1, CEACAM5, APOH, CKAP4, GPC5, XG, GZMA, MTPN, ANXA11, FXN, TSPAN1, SELPLG, IL1B, LAMP3, ESAM, KIR3DL1, DCTPP1, ACAN, NUDT5, TMPRSS15, CRLF1, FHIT, AGER, IGF1R, CTSZ, SPINT1, CRTAM, PREB, PTPRS, PAM, HARS1, TAFA5, TMSB10, SOST, TNFSF11, VSIR, HCLS1, HGF, TNFRSF6B, ANKRD54, CPXM1, SERPINA11, EPHA2, GUCA2A, TNFRSF1A, CNTN2, ANGPT1, RGMB, CSF2RA, RILP, THBS2, HNRNPK, CD59, PLA2G1B, ADAMTS8, CD200, FABP2, AGR2, IL2RA, CRIPTO, ANXA3, CRKL, NDRG1, MMP9, PARK7, PTX3, NUCB2, DFFA, TBC1D5, LTA4H, CCS, SHMT1, CDHR1, AGXT, SIGLEC10, THY1, MAD1L1, CXCL5, GFRA3, ARHGEF12, DBI, PLXNA4, KRT14, LAYN, CSTB, PDCD1, NFASC, NPTXR, PDGFRA, MGMT, EDIL3, CLEC4G, CCN4, NCAM1, PKLR, LY75, DOK2, NPTN, FABP6, PLTP, RBKS, CAMKK1, RRM2B, CASP1, LYPD1, SPINK1, ANGPT2, CHGB, CTRB1, ABHD14B, DRAXIN, AMN, VEGFD, FOLR3, PRKRA, CLUL1, DPP4, SF3B4, CRACR2A, EPCAM, LY96, ST3GAL1, SIRT2, CCN2, MUC13, CHRDL1, PODXL, FCN2, PLIN3, GALNT7, STX6, CLEC1A, ROR1, ANGPTL1, GSTP1, REG1B, MMP3, TLR3, CEACAM8, IL17A, CFC1, TFF2, TNNI3, THBS4, PLXNB2, GLT8D2, PPP3R1, ATP6V1F, GLOD4, CCL2, AMBP, CCN1, TNFRSF13C, PTGDS, CPPED1, PPME1, DNPH1, USP8, LGALS3, SEZ6L, STAMBP, DPP10, CHEK2, EREG, MATN2, CSF3, GZMB, PLA2G4A, IDUA, MCFD2, NCK2, ECE1, IGFBP6, CA4, AOC1, GNLY, ADGRG2, SEMA4C, GH2, CD83, COL18A1, RANGAP1, RABEPK, CELA3A, SERPINA12, PEBP1, SERPINB1, SIGLEC6, CD6, DDR1, DAB2, CEACAM3, ARTN, CRHR1, CPA2, KLK1, ENG, ATG4A, BAG6, HSP90B1, NCF2, KLRB1, IL6R, BAMBI, NRTN, GKN1, SFTPD, CCL11, CLEC6A, L1CAM, CXCL12, GSTA1, PRDX5, ENPP5, IL6, INHBC, CTSV, IFNLR1, CRX, CRADD, SCAMP3, SMAD1, ITGB1, XPNPEP2, ISM1, PCDH1, CLEC14A, ICAM3, EGFR, SPARC, DDAH1, HAVCR1, TNFRSF21, MEP1B, IL18RAP, SAMD9L, DUSP3, SIGLEC7, GHRL, FCRL5, TPPP3, DCN, PVALB, GPNMB, PAMR1, CCL22, SLITRK2, LILRB4, IRAK1, MUC16, CLEC5A, FETUB, EPHX2, PRKAB1, OGN, CNTNAP2, ANGPTL3, FXYD5, XRCC4, PDGFA, SELE, IL2RB, CTSO, FLI1, SLITRK6, HMOX2, SH2D1A, BST2, TNFSF10, CASP8, MET, SMOC2, CES2, RGS8, BTN3A2, DNMBP, BCR, PDGFRB, MVK, SMAD5, SLAMF7, TIMD4, SDC1, FAM3B, TCL1B, AKT3, ZBTB17, IL1RN, ACOX1, TFPI, VSTM1, CXCL9, IL5RA, RABGAP1L, BCAM, DCXR, IL19, ISLR2, ENAH, ARNT, NPPB, IL7R, NCAM2, GOLM2, MMP7, APP, TRAF2, LGALS8, DCTN1, TP53INP1, CCL18, EPO, BOC, SORD, CD28, LIF, PPM1A, LAMP2, MAX, CHIT1, LHB, CTF1, PILRB, SFTPA2, MARCO, CTSF, AXL, ACAA1, CCT5, SERPINB6, COX5B, CIAPIN1, CD14, C19orf12, PADI4, CD4, CD63, SIAE, IMPA1, AHCY, MNDA, ENTPD2, CBLN4, PDGFB, GSAP, IFNGR2, NELL2, CCL14, SLAMF6, IL17D, TNXB, CPA1, SKAP2, PFDN2, WWP2, GALNT2, SERPINB9, CTSB, ADGRB3, TXNDC5, EIF4B, GGT5, FGFBP1, CDCP1, LY6D, NPM1, CLEC11A, CEBPB, IL12B, PON3, PLAT, ITGB1BP2, ASAH2, ALDH1A1, CAPG, PIK3AP1, FCGR3B, ENTPD6, NXPH1, IL4, CCL17, MME, ATP6V1D, CLEC7A, QPCT, DECR1, PRCP, RRM2, PDP1, SERPINE1, ING1, WAS, BACH1, IDS, GH1, RAB6A, IL33R, MPHOSPH8, FLT3, ICAM4, MLN, FCER2, OLR1, GAL, ROBO2, SPOCK1, TNFSF13B, SOD1, CDKN1A, ADAMTS13, TNFRSF4, CEACAM21, SDC4, MED18, NDUFS6, CNTN3, ARHGAP1, CD244, AHSP, IFNGR1, FUS, MSMB, PSMA1, IL1A, CASP2, WNT9A, CPB1, ODAM, VASN, LRRN1, AMY2A, GDF2, NPDC1, ITGB1BP1, CHI3L1, GP2, WFIKKN2, CCL19, MPO, PLXNB3, LAMA4, SETMAR, TBCB, IL24, LDLR, METAP2, FOXO3, CARHSP1, ADAM15, OSM, C1QTNF1, HBQ1, PGF, VTCN1, GUSB, VAT1, LHPP, IL6ST, KLK11, LY9, NTF3, MEGF10, NSFL1C, TNFRSF13B, RIGI, PSME1, EIF4EBP1, CD79B, PPIB, GFER, ANXA4, PTPRN2, CDC27, SIRT5, EPHB6, CALB1, CD207, SULT2A1, CDH1, SEMA3F, BRK1, CD164, PTPN6, PNPT1, SCG3, ESM1, S100A4, PAPPA, CLSTN1, ERBB2, RP2, FASLG, HS3ST3B1, CD300LF, ITM2A, MPIG6B, IL1R1, COL9A1, IL4R, LTBP2, PIK3IP1, CCL25, FIS1, ALPP, CST6, TYRO3, AOC3, BIRC2, STXBP3, PLA2G15, TNFAIP8, PTS, SPINK6, EPS8L2, GALNT3, SNX9, CRIP2, CEACAM1, ENPP2, YES1, CD5, MFGE8, CCL16, MZB1, MASP1, PTH1R, FCRL6, RUVBL1, MAGED1, TIMP1, PTPRF, NCAN, ASGR1, CRELD2, PPCDC, HBEGF, STX8, FGF5, MSR1, BIN2, ADCYAP1R1, IL17RB
Column: 41586_2025_9686_MOESM5_ESM.xlsx-Fig1b-Assay; 41586_2025_9686_MOESM10_ESM.xlsx-Extended_Fig1b-Assay; 41586_2025_9686_MOESM10_ESM.xlsx-Extended_Fig1c-Assay

Genes (18): ACTA2, IL1B, IL11, WNT9A, RET, CTSV, PAEP, GDF15, SOST, EDA2R, WFDC2, CXCL17, PROK1, NEFL, IL6, TNF, SCARF2, LTBP2
Column: 41586_2025_9686_MOESM6_ESM.xlsx-Fig2b_1-Unnamed_0

Genes (9): ZEB2, MS4A1, BATF, FCRL5, TBX21, XBP1, CD19, ITGAX, DAPP1
Column: 41586_2025_9686_MOESM8_ESM.xlsx-Fig4g_h-Unnamed_0

Genes (19): TP53INP1, TOX, MAF, CXCR5, TIGIT, F5, ST8SIA1, SGPP2, CD84, KLRB1, TBC1D4, PDCD1, ITGA4, GLCCI1, PASK, PHACTR2, LIMS1, PREX1, TRIB2
Column: 41586_2025_9686_MOESM16_ESM.xlsx-Extended_Fig8c_1-Unnamed_0

Genes (5): SEMA4D, APP, PTPRC, CD86, CD40LG
Column: 41586_2025_9686_MOESM16_ESM.xlsx-Extended_Fig8f_1-T_cell

Genes (5): CD74, CD28, CD40, CD22, CD72
Column: 41586_2025_9686_MOESM16_ESM.xlsx-Extended_Fig8f_1-B_cell

Genes (9): IL5, IFNG, TNF, IL17F, IL2, IL4, IL13, IL17A, CXCL17
Column: 41586_2025_9686_MOESM17_ESM.xlsx-Extended_Fig9b_1-Unnamed_0

Paper: PMC12711581
